Paper: PMC11581856 (part 2 of 2)
Gene lists read by software from the paper's tables and supplementary files (Rummagene). Names were converted to human gene symbols, whatever the organism studied; row order is not kept.

Column: DataSheet1.xlsx-Supplementary_Table_S15-Supplementary_Table_S15_Differentially_expressed_genes_DEGs_between_the_G1_and_G2_subgroups_in_the_Beat_AML_cohort
Genes (1715): AGTRAP, METRNL, SYT17, ZNF438, COL6A6, SPAG16, KLRG2, IL10, CCL3L3, LILRA4, ATOH8, CCDC80, SIGLEC7, CT45A2, STS, FBN2, DNM3, TRIB3, SMARCD3, APOBR, TMEM176B, HRH2, VMP1, ENKUR, ABCC8, F2RL3, PKHD1L1, HOXA11, LINGO4, FAM151B, RTN4RL1, MS4A7, WSCD1, CT45A3, ACOT4, C2, CTSE, ADAP2, GPC5, SLC6A13, GREB1, RASSF4, CARD9, TSPAN2, LRRC36, BEGAIN, RGPD4, MAP1LC3A, WNT11, SMAD1, DES, CABP4, PLD3, CLEC1A, WIF1, MMP28, WIPF3, ARHGEF10L, NLRP12, STYK1, DRD4, CD207, GNA14, CYP46A1, GPC3, AKR1C3, CECR2, TMEM52B, CNTNAP3, ACSS3, HAP1, ALOX15B, TRPM6, RIMKLB, RAPH1, CCDC170, TSHZ3, C1QTNF4, CD36, ZNF697, GJA4, GRIN1, ABCC6, PDE5A, MANSC1, ZNF366, MYLK, CEP15, HBD, SLAIN1, FKBP6, LRP1, RHCE, C12orf42, G0S2, IGF1, PCDHGA5, EVI2A, C1orf115, RHBDL3, THEMIS2, ITM2C, PDE4B, IL5RA, ITGB2, RAB3D, LRRC25, NECAB2, WNT5B, MS4A6E, RBPMS, CYP26A1, RARB, FAM107B, SERHL2, PPARGC1A, KCNJ2, PKP2, TPST1, CD300LB, AGAP3, CD300C, GPR85, PDGFD, TPPP3, SLC1A3, GYPC, PAQR9, LFNG, CSRP2, CLDN6, DNTT, SLC11A1, SESTD1, DAAM2, ACSL1, DERL3, OLIG2, SLC4A1, FOLR3, KLHL33, FCGR3B, PRKAR2B, SLC2A5, NAGS, NINJ1, CD1D, NT5DC4, RXRA, TFCP2L1, CDH4, SNX25, LDLRAD3, HVCN1, OR2A7, OLAH, AIM2, GRB7, ZBTB47, C22orf42, KLF4, MEGF9, NPL, CEBPE, CFB, GBP7, RLN3, SMOC1, GPR68, FAM174B, FRK, CLU, PRCD, FREM1, COTL1, AGT, ABCG2, CDK20, SNN, BST1, HTRA4, AJAP1, PRR16, PLVAP, CDC42EP1, RFPL1, ANXA8, PFKFB4, TF, NXF3, GAS2L1, MEIS3, FAM20A, ITGAM, SLC26A6, TMEM132B, PGM5, CFD, ZDHHC19, GRIK5, PELI3, GAB1, SCN5A, MYOF, TIMD4, KRT8, SCIMP, ZMYND15, SMOC2, RAG2, F12, CHN1, JAKMIP2, TRH, PAGE2B, DOK2, C19orf38, BEST1, VIT, DYSF, TFAP2A, RASAL1, IL17B, TNFSF13B, LILRB3, PIM1, PTAFR, TLCD2, DRD2, ACY3, SIGLEC16, CACNG8, OAZ3, TMEM233, SOX6, AMIGO2, DPPA2, CD200, C5AR1, TIMP1, ZNF608, LILRB1, VASP, TPSD1, GPR174, TUBA4A, ITGA2B, TACSTD2, LINGO2, GPR15, AVPR1A, APOL4, ITIH5, ADCYAP1, SLC26A8, GABRE, CGNL1, OCLN, CD300E, THBS1, ASB2, CIITA, ADPRH, MORN4, ADAMDEC1, TSPO, EPS8L1, DDR1, PAX9, FOXC1, PGBD5, PLD2, SLC27A6, AKR1C2, UMODL1, FGD2, NPW, ANXA1, SOWAHB, DLX5, CYP19A1, ZNF423, OR52K2, PLEKHO2, CAPSL, TVP23A, FCGR2B, ANXA8L1, FGF18, LGALS2, GP9, PCDHGA9, CXCL16, TMIGD2, EPS8L3, LHX6, CLCN1, NWD1, RELN, C1S, RHOH, PDE6H, TWIST2, CCDC50, MPEG1, TNFSF13, SLC7A7, CNTN4, TLR4, CREB3L3, CRIP1, MRAS, GPR20, CCR8, KIR2DL4, KCNQ3, REEP1, LRRC7, S100A16, FPR2, PLEKHA6, SLC22A31, CCIN, CACNA2D2, DZIP1, UBXN11, DGAT2, MFAP4, FEZ1, ME1, FST, LIPH, SGSH, SDC4, SCPEP1, GSTA4, TNFAIP2, FHDC1, TRIM36, DAPK2, LST1, LRRC38, ECE1, NACC2, ENPP2, NFE2L3, ALOX5, S100A11, CATSPER1, HSPA1A, TLR2, TLE6, CXCL1, SLC36A1, TKTL1, PLAUR, PDE1A, ERC2, CLEC2A, IGF2R, TOM1, AFF3, VDR, KCNF1, HPD, PLBD1, BHLHA15, PTGER1, ST8SIA6, TNNT1, C4BPA, PCDHGA7, ST6GAL2, DLGAP1, KLK1, UGGT2, ANO7, DEFA1, PPP1R14C, NCF1, TYMP, S1PR3, SCARA3, MCF2L, TMEM40, MYBPHL, MYF6, PVR, TMT1B, CPVL, HSPA4L, ITGAX, NTSR1, DNAJC5B, EPB41L3, PCSK9, IL1R2, CABP5, TLE2, NPPC, C3orf80, COL28A1, ST8SIA1, TNFRSF17, DGKI, LRRK2, TBC1D8, DLEU7, MAFB, LYNX1, CXCR2, FCGR3A, ZNF732, MMP9, COL4A5, CCL23, TSLP, HOXA9, PPP4R4, ANPEP, TFPI, COL20A1, SOWAHD, RIN2, C9orf152, S100A6, SYPL2, GLT1D1, NPHP1, KCNH8, KLRB1, TARM1, VPREB1, MS4A4A, CNTNAP3B, SHROOM1, RASGRP4, RASGRP3, OVOL1, PRL, SIGLEC9, KLHL2, AP5B1, MICAL2, IL1RN, GBP4, MYCL, TM6SF1, CAV2, CLMN, LIPN, IGF2, WASF1, PCDH12, ZAP70, ENAM, CETP, DHRS9, XKR9, CASQ1, CIMAP1B, MYLK3, SPATA18, TRIM7, CXCL10, CLMP, ZBTB10, EXOC3L4, PPP1R27, IGSF23, CHI3L1, FPR1, CCR5, CACNA2D4, TMEM150B, PHLDA2, CREG2, GGN, NETO1, STXBP6, CD68, CDC42EP3, TMEM89, THAP10, SERPINA1, SFTPA1, CCL3, NHS, SEC16B, RPS4Y2, COLEC12, STEAP4, SEMA3G, ID1, INHBC, CNTN1, GAS2L2, TBL1X, NMNAT2, GRIP1, NLRC4, XPNPEP2, CLCF1, LILRA6, PBX3, ARHGAP31, AIFM3, AKNAD1, SLC35E4, OVCH1, RUFY4, CTSL, SLC14A1, EPB42, PAX6, RSPO2, AP1S2, SULT1B1, MCHR1, GPER1, ZNF536, MYO10, ARHGAP44, RGPD3, RBP7, SEMA4A, TNFRSF8, SIGLEC8, MZB1, SHANK1, SERPINB2, HOMER3, COL25A1, PLOD1, TFEB, SPATA17, PKDCC, CR1, PPM1J, TNFRSF10C, ALOX12, EGR2, FGD4, MOXD1, OLIG1, CLEC7A, HGD, ANKRD18A, ARHGAP26, CLSTN2, AMPH, PIK3C2B, BCL2L11, SELENBP1, TMEM45A, NRG2, PDE9A, CLDN10, VNN2, CFP, ELOVL3, SNTG2, CD276, GP6, CDCA7, SULF1, DCHS1, ADAM33, EVI2B, GPR35, HSPA6, F5, IL1R1, TMEM252, FFAR3, CRISPLD2, BAALC, CX3CR1, INCA1, LARP6, RBP4, CPD, HRC, BDNF, TCF4, LGALSL, GPR141, SLC23A1, PSRC1, GPR88, SRGAP1, ONECUT2, SCG3, MECOM, ZNF214, AOC1, KCNC3, MYBPC2, FAM20C, GUCY2C, CAPN2, DEFA1B, MS4A14, MEST, AVPR2, BPI, ERVH48-1, FGR, TMEM154, MNDA, USP44, ITGB3, IRX2, TNFSF12, CST3, PLOD2, CD93, DYNC1I1, PCDHGA6, RARRES2, RETN, DEFA4, PADI4, CHST15, STAP1, ZCCHC24, ANKRD35, RYR2, LGALS3, RSPH9, SLC16A3, PPM1E, HMOX1, UBTD1, PKM, MLPH, MFAP3L, SCUBE3, ADAM8, SPINK4, ITGA2, RBM47, FRMD3, EHD3, ST6GALNAC2, MOCS1, CHGB, CREB5, MSRB1, KITLG, SPOCK1, NCF2, IL31RA, BEST3, FCN2, MS4A3, FAM167A, PYHIN1, TP53INP1, PKIB, SGCB, QSOX1, CCDC149, MS4A6A, PLEC, MLLT3, AQP9, GPR42, TMEM170B, KCNK6, PTPN6, OTUB2, SLPI, FLT4, PDLIM7, MYBPC1, HOXB8, GPBAR1, FHL1, SIX5, SCUBE1, PGAM1, TMEM255A, GLDN, GALM, S100A9, ABHD6, SRPK3, CKM, CHRM5, NADK, ZNF80, KRT1, FRAS1, CORO6, ITGA1, TMEM240, CORO2A, SCG2, AKR1C4, C16orf90, RGL3, ANTXR1, ZC2HC1A, CD34, GIMAP4, CD300LD, SHH, HK3, ADAM9, KCNK13, DHCR24, SLC45A4, GABRB2, TRIB2, PPARG, JDP2, STAC3, CCNA1, TTLL7, ASIC4, CLMB, ARHGAP21, PSAP, SLC46A2, FBXO27, CPLX1, TSC22D1, LRRC14B, RBM20, FZD1, SLAMF9, MX2, ASIP, SCN2A, IL27, APOE, TP73, FAM81B, FN1, CDHR1, KRT81, EBF1, SPTB, MGAT5B, TNFSF14, UNC79, S100A8, CXCL12, RET, HMX3, ARAP3, MOGAT1, RASD1, MSX2, ADORA2B, ATP6V0D1, HSPA12B, DEPTOR, IFI30, GRID1, KCNQ1, PI16, LCN15, UBE2D1, IFNGR1, LPAR3, IQSEC2, FAM163A, TIMP2, NRG4, LPAR6, CLTCL1, PLCG1, BCAS4, FAM3B, CAPN14, PLA2G4C, LIN7A, CLEC4E, DOCK4, LAMB1, TDRD12, PRRG4, MYO1F, TNFRSF1B, C4BPB, RYR1, ENPP6, NRGN, NPBWR1, MDK, TNFSF4, UTS2B, WNT6, RAB39A, DIXDC1, LRRC2, CASR, CD86, NES, IER3, JUP, TRIM10, PCDHGC5, FCN1, HHIP, MAN1A1, CPPED1, JAZF1, LMNA, TTC24, MYO1D, GPRC5D, COXFA4L3, DMXL2, JPH4, MYL9, FILIP1L, SPTA1, MYH7, LY9, MUC16, IL22RA2, PIWIL4, TNFRSF21, NFAM1, CD163L1, ATRNL1, NUDT16, PCDH10, CLEC4D, S100A12, CSPG4, BRSK2, UNC80, MYBPH, FAM171B, HEY2, SLC8A1, BMP8B, CMTM5, SHD, LTBP1, MALL, HPSE, SH3RF1, CD14, TNFSF15, LYPD8, CLEC6A, TREML1, KIF1C, EFNB3, DLL3, OTX1, CAMK1, NPR3, GH1, LDB2, CD4, TMEM63C, SDC2, NUGGC, PHACTR3, ANXA5, GLIPR2, BGN, SORCS1, BLNK, PSTPIP1, SLC2A10, TRPM4, NLRP3, KCNA5, LDHD, ANKRD34B, IL17RA, CD180, TPM2, HIP1, CDKN2B, ITLN1, PLIN5, AOAH, EREG, FCGR1A, SFRP5, FGF13, FCGR2A, NRG1, VENTX, MPV17L, TLR3, SLC2A6, THBD, CIMAP1C, ARPP21, TGM3, TCN2, TGFA, GNAI1, SCGB3A2, MSX1, ARHGEF10, TMEM145, PLEKHN1, PLA2G2D, CTSG, HCAR3, ABCA6, GPC6, MOCOS, SOX18, SPOCD1, SCUBE2, KIFC3, RASSF10, CTSS, PRKCD, SLC6A12, ARHGEF11, FRMD6, C5AR2, ACOX2, PADI2, KCNK5, LMTK1, SLC37A2, CAPN13, COL18A1, SFTPB, ZNF775, PTGER3, CXCR1, DEFA6, TXNDC2, TEK, ATP10A, TGM5, SNX10, MTURN, OSBPL11, LAMC3, GTSF1L, ECHDC3, CA4, INHBA, TBC1D2, SLC6A8, FGF10, CPM, FTO, CSTA, PCSK5, CYP2C9, PF4V1, GALNT15, SLC2A9, STEAP1, PTPRC, PRPH, HBZ, TNNI2, TRPV4, NKX6-1, S100A4, RAB11FIP5, SHISA4, PNPLA1, MPP7, KCNN2, FBP1, FAM124A, FOXL2, MMP11, PSD3, HMCN1, PDK4, JAG1, SLC22A1, TMEM176A, TREML4, JAM2, SULF2, QRFP, GALNT5, KLHL13, MCTP1, THRB, MMP14, CLDN23, CTSZ, CPB2, ARHGEF35, PPP1R26, MUC19, RNASE2, NOS2, GPR84, CEACAM19, BATF3, LYG2, GUCY2D, TLR8, PCDHGA8, SLC7A3, KCNS1, LONRF3, DNAH8, GYPB, CEACAM3, DEFB1, COX6B2, AKAP19, UBXN10, SH2B2, AHNAK2, SPAG17, TICAM2, ALX3, CCDC24, CYSTM1, GNAZ, RNASE3, COL6A2, PRR5L, BATF2, DPF3, BEND6, ART4, SAGE1, TGM2, PAPSS2, LRRC4, PLIN4, RPH3A, SORCS2, HOPX, ALDH3A1, DOCK6, CBX2, GABRR1, PCLO, TMEM38A, WDR86, KCTD12, FHAD1, PROX1, DHRS2, ADAMTS1, CCDC83, CAMKV, FLRT1, GBP1, SOCS2, CCDC175, C3, SMPDL3A, PTH1R, UNC93B1, HNRNPLL, SEC14L5, UPP1, CDH10, SLC22A15, PTPRU, SPATA6, EVI5, SELPLG, MLXIPL, DCSTAMP, LY96, IL13RA1, DTX1, IGLL1, VEGFC, COBL, ACKR2, EPHB2, ARX, PROC, PTPN18, VPS37C, ICAM1, FCGR2C, DTNA, SIRPA, BARX1, CADM1, CYP3A5, LILRB2, PAQR8, PACSIN1, CARD14, MSR1, GPA33, CARD16, KRT23, ACSL6, SAT1, PMAIP1, STARD8, NKAPL, CHRDL1, SRXN1, PNPLA3, ADAM23, IGLL5, TMEM169, FER1L6, CEP170B, DCLK2, ABHD12B, CDHR3, TMEM45B, FZD8, IRGM, RHOU, GJC3, CT45A1, SORT1, VAT1L, TNFAIP6, KCP, KLK13, SHF, LGALS1, SPR, OLFM3, BRINP2, SGSM1, OPLAH, RIN1, ZNF385A, FKBP9, PRLR, CYP11A1, CD96, TMEM144, ALAS2, SIX2, ALDH2, NAIP, ZFP92, ZFP36L1, LRRN2, LGALS12, CD69, CH25H, PPM1K, PLA2G1B, PTGFR, PPBP, NEK10, SMAD6, STX11, MMP25, APLN, PKD2L1, ART3, CTSB, UPK3A, SPI1, BMPR1A, SNX21, CHD5, CTNNA3, KRT80, EPCIP, RASL11A, CHST1, PTK6, GOLGA8M, KCTD19, MAPRE3, SORBS2, LYN, STARD9, IFNGR2, LRRC49, CHODL, LY6G6F, PELI1, ZBTB7B, VANGL2, WDFY3, MMEL1, CXCL11, P2RY14, LGMN, LRP2BP, SLCO3A1, VCAM1, ST14, PALD1, RHD, SEMA6A, EPPK1, VCAN, ANXA3, PODN, RIPPLY3, GNG7, HP, CRHBP, LIF, ABCC3, LGR6, NCR2, TREM1, RRAD, FAM135B, KNDC1, GP5, MKX, RNASE6, OLFML2B, ZNF648, PI4K2A, EHD4, RAB3C, PCDH20, CASP1, ASGR2, DLL1, GP1BA, PLA2G7, PPM1M, CDC42EP5, CD9, ACHE, CCND1, SRGN, GPR34, ITGA7, UPK2, DLG3, ASAP2, RAB20, PHLDA3, MAB21L3, IL40, TMTC2, TRAPPC3L, LAMB4, NR0B1, PITX1, BMP8A, GPC1, KCNJ15, ISL2, ASRGL1, CHRNA2, MYO1A, STK32B, ALOX5AP, KRT18, VSTM2L, TRAT1, QPCT, PI3, TET1, PPP1R1A, CTSD, FCER2, SEL1L2, PLA2G2C, HSD17B6, NFIL3, SKIDA1, CPNE7, PGAM4, KCNH3, RASSF8, B4GALT6, LCE5A, GNS, SFTPD, STAP2, ATP2B2, AGAP1, ADRA2A, PDK1, WWC1, CLEC4G, CRIP3, MYO1C, EVA1A, PLA1A, LBP, CD70, GRIN3A, TLR5, MGAM, F13A1, SMIM10, CEBPB, POU4F1, ZFHX4, CDKN1A, KCNE1, FMNL2, FFAR4, ZNF503, GPC4, C16orf96, FERMT1, CYP27A1, SDK2, DPP4, REN, MARCO, CCL18, WFS1, PCDHGB3, OR52K1, ADM, SLC12A5, VIPR1, TSHR, HMHB1, PHLDA1, LPL, PDGFB, STX1A, P2RY13, TRPC6, NT5E, MYO7A, DPYSL2, SVOPL, WWTR1, ROPN1L, SLC24A4, CHL1, SDE2, CEBPD, CXADR, TRNP1, CASP5, EYS, FBLN1, CLEC4A, TTC28, LRRC32, SEMA6B, BASP1, ADAMTSL4, HOXA2, CAPG, PRTN3, KIAA0513, PID1, LURAP1L, GAA, SLCO2B1, TRIB1, HEXB, CYP4F3, ANXA2, MEFV, CES1, CD248, CTSH, BCAS1, CARD11, PLXDC2, CCR1, C3AR1, P2RX7, HLA-DOA, CXCL13, PILRA, DYRK3, HBM, THSD7A, RGS2, SLC9A9, ASIC1, ARTN, SECTM1, MAP3K6, PDGFC, RAG1, ALDH3B2, HBA2, FSTL3, HHIPL1, CCDC13, SGCE, LILRA1, TREML2, HFE, RAB31, B4GALT5, SYN2, SPATA12, FAM181B, PRICKLE1, GPLD1, CLEC1B, POTEM, FCER1G, CYP1B1, ZAR1L, SYNC, ARHGAP6, ACVRL1, SIAH3, CD101, PRSS12, LYST, S100A1, TUBB1, TSPAN10, CD300LF, PRICKLE2, SATB2, GCKR, SULT1A1, ABCA9, MPPED1, TMEM236, DEFA3, CHIT1, SIRPD, TUB, MS4A4E, RTKN, PRUNE2, ARHGEF5, ANKRD65, IKZF2, PDE3A, DPPA4, FCAR, C2orf66, PLAT, NXN, CD163, HIPK2, RPGRIP1, TCIRG1, PPFIBP2, HBA1, LAMB3, HOXB7, MYOM2, GYPA, S100A10, SNCAIP, GCGR, ARHGAP24, DSC2, KDELR3, CACNA1H, NDNF, LACTB, ANG, HAL, GFAP, TP63, P2RY2, GPR82, PDZK1, PI15, FGL2, HTR2A, EGFL7, ITM2A, TNFSF10, KCNE3, EMILIN2, ATP1B2, PPP2R3A, KL, ERAS, LILRB4, C1orf162, MDGA2, PCCA, BMPER, HPGDS, CDA, HPSE2, AQP6, GOLM1, PLBD2, SLC30A10, TYROBP, HGFAC, PCDH9, SLC15A3, F3, PRTG, ADAMTS5, PRKG1, AVPR1B, ELFN2, CAMK2N2, ALDH3B1, HCK, COL9A2, NAGA, STAB1, B3GALT1, NXNL2, CCDC68, CCDC3, SLCO5A1, BCL2A1, SLC25A4, CNGB1, SCRG1, CPT1C, COBLL1, P2RY10, RTN1, IGSF6, SGK1, MMP7, RARA, IGF2BP1, SIGLEC5, LYPD6B, LGSN, DLX4, TMCC3, MFSD2A, SLC43A2, PTPRJ, CLC, SCO2, CLEC14A, SETBP1, OSCAR, ATP1A4, TMTC1, MTMR7, HEY1, DOCK9, HOXA3, BTLA, PDXK, RGMA, DLGAP2, SIRPB2, CDH22, RNF157, PLB1, LILRA2, ENTPD1, CD200R1, TBC1D9, TEX15, LILRA3, LYZ, POU2AF1, EPB41L1, TBX18, PTGES, DHH, NOD2, HTR7, SIGLEC11, KCNK12, UNC5C, FIBCD1, HBE1, CSF2RA, ASGR1, KCNJ3, TDRD5, CYBB, SNX24, VWF, DOK6, ESPNL, HOXA7, SLC10A2, NAMPT, ADAP1, EXT1, SGMS2, RNF17, SCN3A, CACNA1E, LCT, MARCKS, RRAS, C6orf58, HECW2, NPPA, PLXNA4, SIGLEC14, SAMHD1, SERPINB10, SPIN3, CD5L, LCN12, PPFIA4, GPR137B, TCEAL5, SERINC2, SHROOM4, CCDC57, HCAR2, BCL6, HCRTR1, TSPAN7, MACROD2, WDR72, SH3GL3, A2M, KANK3, DUSP6, CAMSAP2, NAV3, COPZ2, LRG1, UPB1, IGFBP4, IDO1, CDC42BPB, TBC1D12, PF4, GRIK3, MYBPC3, FAT4, FLVCR2, SLC16A6, FAM9C, SMCO4, NKAIN1, MEGF10, APOBEC3A, TNFRSF9, GDF6, SIRPB1, MT1F, MTMR11, COL2A1, MCC, TBX20, XKR7, AP1S3, MARVELD2, SHANK3, CGREF1, EGLN3, ME3, LDLRAD4, PLEK, RCN3, VIM, MMP19, TMEM200A, RAI2, PAX5, DLEC1, AQP10, GPR152, HBB, NHSL2, RPS6KA2, PECR, GRIN2D, ANKS1B, HNMT, FFAR2, AMDHD1, FBLN5, PPP1R17, LILRA5, HOXB6, RDH12, SLC31A2, CELF3, FAM171A1, EMP3, BTNL8, ENDOU, SCML2, SLCO4C1, BTN1A1, ADAMTS10, POSTN, NKAIN2, IL4I1, CKAP4, IGFN1, VNN1, RMDN2, ARHGAP29, GJA3, UPP2, COL24A1, ADAMTS2, GSC, ABLIM3, RRAS2, MST1R, WIPI1, ABI3, RGS11, PENK, PCOLCE2, SVEP1, LRFN2, SV2C, SASH1, SNAP25, LYPD6, GRN
